Source: Rummagene, which extracts columns of genes from supplementary tables. Genes are given as human symbols even where the study used another organism, and not in the table's order.

Genes (26): CDK7, CHD8, EBF1, EGLN2, ESRRA, FOXK2, FOXP1, IRF1, KDM4A, KDM5B, KLF4, KLF6, MAFK, MYB, NFRKB, NONO, NRIP1, POU5F1, RUNX3, SIN3A, SMARCB1, SUZ12, TCF7L2, TRIM24, ZEB1, ZNF143
Column: main.pdf-8-Unnamed_0

Genes (9): ARNT, BRD2, CDK8, ELF3, FOS, HIF1A, MYB, SP1, ZNF143
Column: main.pdf-9-ETS1_ESR1HSF1

Paper: PMC9678772
